Paper: PMC7000768
Source: Rummagene, which extracts columns of genes from supplementary tables. Genes are given as human symbols even where the study used another organism, and not in the table's order.

Column: 41598_2020_58104_MOESM1_ESM.xlsx-S2-Unnamed_2
Caption: As the first step, we tested whether the CRISPR/Cas**1**  Supplementary Tables
Genes (10): EIF4A3, MRE11, FBXO44, ZMAT3, PRKDC, ATM, LNPEP, BCR, ATR, AMFR
